Paper: PMC5125095
Gene lists read by software from the paper's tables and supplementary files (Rummagene). Names were converted to human gene symbols, whatever the organism studied; row order is not kept.

Column: srep38073.nxml--Candidate_genes
Caption: important growth trait that contributes to the production efficiency and economic benefits of graziery. **Table 1**  Average daily gain (ADG)-associated quantitative trait loci (QTL) in cattleIGF2NCAPGGHSRNCKAP5,PHOX2 APROP1CIDEC
Genes (5): IGF2, CIDEC, NCAPG, GHSR, PROP1
